Paper: PMC10989307
Gene lists read by software from the paper's tables and supplementary files (Rummagene). Names were converted to human gene symbols, whatever the organism studied; row order is not kept.

Column: WJH-16-366.nxml-Table_3-Gene; WJH-16-366.nxml-Table_4-Gene
Genes (7): APOB, GHRL, APOA5, LEP, LIPC, PNPLA3, APOC3
